Paper: PMC4306541
Gene lists read by software from the paper's tables and supplementary files (Rummagene). Names were converted to human gene symbols, whatever the organism studied; row order is not kept.

Column: pgen.1004852.s006.docx-0-Paternally_inherited_variant_2; pgen.1004852.s006.docx-0-damaging_in_SIFT; pgen.1004852.s006.docx-0-possibly_probably_damaging_in_PolyPhen2; pgen.1004852.s004.docx-0-Table_S3_All_Rare_Deleterious_Variants_Seen_Including_In_Both_Cases_And_Controls; pgen.1004852.s007.docx-0-Table_S6_SIFT-or-PolyPhen2_deleterious_singleton_inheritance; and 2 more
Caption: With the family analysis data, we were able to determine inheritance status (**S5 Table**)  Parent of origin of all inherited mutations in all genes, with deleterious status indicated.(DOCX)  Click here for additional data file
Genes (10): CNTN6, CNTNAP2, CNTNAP5, CNTN4, CNTN5, CNTNAP1, CNTN2, CNTN3, CNTNAP4, CNTN1
